Paper: PMC12275061
Source: Rummagene, which extracts columns of genes from supplementary tables. Genes are given as human symbols even where the study used another organism, and not in the table's order.

Column: mmc1.pdf-0-Target
Genes (5): ABHD6, CDK2, CXCR4, HIPK3, KIF11
